Paper: PMC5932847
Gene lists read by software from the paper's tables and supplementary files (Rummagene). Names were converted to human gene symbols, whatever the organism studied; row order is not kept.

Column: 13104_2018_3364_MOESM5_ESM.xlsx-AKT1_interactome-Gene_ID
Caption: were removed as possible non-specific interacters. Finally, 904 unique interacters of AKT1 (Additional file **5**)  Additional file 5: Table S3. Sheet 1: Consolidated list of proteins identified as AKT1 interactors from AKT1 pull down samples after targeting HA and Strep tags. Interacting partners of AKT1 were analyzed by LC-MS/MS in duplicate and proteins identified in both replicate sets were only included to generate a union file at 1% global FDR (from fit); 95% confidence. Sheet 2: Represents the list of interacting partners showing perturbed association with AKT1 after inhibiting its kinase activity. Any protein with a heavy: light ratio of SILAC labels greater than 2and less than 0.5 was considered perturbed
Genes (878): RPL10A, RHOA, MRPL12, RPS7, PSMA3, SKIC8, PDAP1, NDC80, TUBA1B, PPIL3, PRKAR2A, RFC2, LIG1, CMPK1, PDCD4, ACTB, NMT1, TPR, RPS19, TDRP, TCERG1, FUS, ESD, NMD3, PRMT5, ALDH3A2, KTN1, EIF4G2, AARS1, TCEAL3, RAP1GDS1, SUGT1, PSMD2, RPL31, CCT5, PPP2R2A, IMPDH2, MAEA, NUDC, PDIA4, PKM, ARL1, PNP, NARS1, ANKHD1, SPTAN1, ACTC1, EGLN1, MTAP, NUP62, FASN, SPINDOC, RNH1, FOXJ3, EEF1D, DUT, MND1, CSTF2, ESYT1, DNAJC7, CAMSAP1, ANP32E, VPS28, HSPE1, LSM8, BID, CORO1C, IGF2BP1, EIF6, AIMP1, HNRNPH3, MIF, AKT1, NDRG1, CCT7, CUL2, GTPBP4, RPS16, KPNA4, CEP85, KTI12, LANCL1, EEF1G, CLIC4, SEC24C, RBM8A, RFK, GSK3A, RFC4, SARS2, MYBBP1A, HNRNPR, ATXN2L, CAPNS1, IRS4, CNDP2, TPM4, RANBP6, NLN, PPP1R7, CNP, ARHGDIA, ACAT1, CRYZ, NAA10, CS, ATP5PD, PRDX2, ANP32B, PDLIM5, RPRD1A, RPL9, RPS17, ELAC2, PRDX6, RCN1, DRG1, CCT6A, ANLN, ERH, TSNAX, LTA4H, RBM12, GTF2F2, PGK1, SNX9, HAUS1, TYMS, BZW1, SCOC, CKAP5, PSMD3, FUBP3, TCP1, PSME2, PGM2, KHDRBS1, WDR70, DNM1L, RPL14, PLP2, PFAS, DNM2, LACTB2, TPD52L2, CASC3, PDCD10, EIF5B, PSMC6, TMOD3, CNOT1, PPP1CB, ZC3H4, RPL22L1, ABRACL, COPB1, ACTR1A, SEC22B, EIF4A2, CYB5A, RUVBL2, TUFM, DYNLL2, BUB3, CDK9, ACOT7, DHFR, YJU2, CANX, DYNLL1, RAVER1, MALSU1, UBE2O, DVL3, PFKL, IPO7, TST, AHCY, HNRNPA3, GRB2, TOMM70, RPL29, RPL4, CD2BP2, SUPT5H, EIF3L, EIF3K, RTCB, UBQLN1, CAPZA1, ATIC, PICALM, POLR1C, GART, ALDH9A1, CSNK2A1, CTH, GIPC1, RPL27A, PFN1, MYL12B, VCP, PFDN5, CDC42, YWHAZ, ATP1A1, LRRC47, H2AC1, ATP5MF, NAP1L4, WARS1, GTF2E1, PSMB3, MCFD2, ARID1A, BCCIP, FAM107B, CKB, MATR3, RPL22, EIF4G1, PSME4, CCDC47, KARS1, VARS1, RPL6, LNPEP, HACD3, USP5, NME2, IFT25, ARID1B, KIFBP, NACA, RAPH1, CD81, GSTO1, XPOT, DDX39B, RPL30, DDX42, RANGAP1, MAP1LC3B, PPM1G, RPL26, RPS9, DSTN, PFDN4, KRT8, PBX1, SMU1, EFTUD2, IARS2, KCTD12, CCT3, RPL5, TRAP1, PPP2CA, CLIC1, TRIM25, ACSL3, GRSF1, ACTN4, NDUFV2, PGAM1, NAXE, KLC1, EIF3J, ANXA2, RPL13, AK2, OPA1, SRR, ACADM, TAGLN2, SKP1, ANXA5, ATP2A2, BZW2, RPS2, SPAG9, SH3GL1, HUWE1, PCNA, BCAP31, CHCHD4, SNRPA, MCCC1, EEF1A2, DDX3X, MARCKSL1, HNRNPF, MEPCE, NME1, GMNN, PSMC2, GTF2E2, TTC27, MCRIP1, PRCC, PEG10, IPO9, CTNNBL1, PPP2R1A, DDX19B, PRPF4, DYNC1LI1, MCTS1, COX4I1, CCDC30, TCOF1, PGM1, RPS5, ILF2, CNBP, GLOD4, CAD, RPLP1, VPS4B, HSP90AA1, TRIP10, SERBP1, PRDX5, PSMA5, UBE2K, FLNB, ELOC, GCN1, RPL18A, BCL9, PSMD1, ASF1A, EPRS1, SMAD4, GRPEL1, LAGE3, LGMN, ILF3, PLS3, RFC5, PSMB1, VPS35, UBA2, EXOSC8, LSM2, KPNA2, RPS3, GLRX3, LRPPRC, RPL7, NSFL1C, EDC4, TBCE, DYNC1H1, RPLP0, AKR1B1, CYCS, PSMA6, HNRNPM, RPL3, ECH1, APRT, MCM2, YARS1, PSMD11, HSPA4, RACK1, LRRC59, YWHAH, ATP5PB, HSD17B12, NPEPPS, NUCLEOLIN, PITPNB, EEF1A1, RPS24, HSBP1, CKMT1A, CUTA, UBL4A, METAP2, ADSS2, RBM22, DIS3, PCIF1, LAMB1, DHX9, PSME1, MECR, IPO4, ATP1B3, PSMF1, UBE2S, SLC4A1AP, UBE2L3, ATP5PF, BLVRB, CYP51A1, AKAP8, DPYSL5, TMX3, FAU, FNTA, SPR, RPS18, TNFAIP8, EPS8, APPL1, ECI1, APMAP, LPP, CEP41, RHOC, UCHL5, RSU1, RPSA, MCCC2, VBP1, RPS28, CTIF, RPL23A, RPS12, PFKP, TBCA, PSMC4, RNASEH2A, CHID1, CBX3, TIMM8A, RPS27A, SNRPF, GOT1, DVL2, TRIP6, PRPF19, RPUSD2, DNAJC3, CEP170, CHORDC1, UBA1, CSTB, PFDN2, SNRNP200, PRPS1, AIFM1, DCTN2, DNAJB11, PDCD6IP, TNPO1, ATP6V1B2, GLS, ATP5F1B, CACYBP, PRKCSH, ARF1, API5, BASP1, SCAF8, DLAT, UQCC2, MTHFD1, TRIR, XPO1, CAND1, RPS15A, P4HB, YWHAB, PPA1, CCT8, DNAJA1, ARPC3, H2AC21, PARK7, ANXA6, HDLBP, S100A10, HMGCS1, RPRD1B, EIF3F, EIF2S3, PWP1, TLN1, PCBP1, TPM3, DDX21, PPME1, SPART, CLNS1A, HYOU1, AP3D1, PCBD1, EIF4G3, MTPN, CCT4, BAG3, CALM1, SYAP1, PCCA, RAB14, TKT, UBXN1, MPZL1, PI4K2A, PDIA6, ACBD3, EIF4A1, HNRNPU, SOD1, DARS1, ISOC1, SMC4, RNASEH2C, RAD23B, RPS14, UBQLN2, GSK3B, AK1, HSD17B10, PPP1R12A, TARS1, CAP1, RPL12, PHGDH, CTNNA1, KRT19, HS1BP3, AIDA, TIMM44, FARSB, RPL32, STUB1, UBE2M, SNF8, TALDO1, UBR4, RRM2, COPA, RAP1B, VAT1, ETF1, TPT1, STIP1, MRPS35, SERPINH1, STRAP, PGD, SAR1B, ALDH7A1, PSMC1, LARS1, IDI1, CSRP2, BTF3, GTF3C4, CLTC, RDX, RNASEH2B, VIM, CCT2, MSN, TXNDC12, TELO2, CCDC50, EIF4A3, RPS20, SHC1, LTF, CPSF1, HADH, VAPB, FLNA, DARS2, YWHAG, KIF3A, NPLOC4, GIGYF2, ST13, YBX1, CKAP4, NAP1L1, ANXA11, GLUD1, SHMT2, NABP2, PEX19, MESD, SEPTIN9, ATP6V1E1, RPS13, PIP4K2A, HMBS, PAWR, HSP90B1, SSB, PSMD6, TMPO, PSMD13, U2SURP, VPS37B, AKAP12, PYGB, SLC27A2, PDHB, PPP6R3, GPKOW, RPS25, PSMD4, COPB2, PGRMC1, GSE1, PAIP1, MYH10, ARL6IP1, PRDX3, TIMM13, PPIA, PSMB4, HDGF, HPRT1, PAICS, COL6A1, MYL12A, STAU1, IQGAP1, NUDT5, IRF2BP1, IPO5, RARS1, MRPS31, HNRNPUL1, ACTR3, CTSD, NDUFAB1, OXCT1, GNB2, CALU, PIGS, HBS1L, NPM1, TUBG1, UBE2N, STIM1, EPPK1, KIF5B, C1QBP, RPL19, CHMP5, HNRNPAB, PRPF8, PSMA4, DR1, RBBP4, TOLLIP, NUP155, RPL17, KPNB1, ATP6V1A, EIF2S1, OLA1, RRP1B, COPS9, ALDOA, CETN2, C15orf40, ARL6IP5, RPL8, TUBB6, NASP, TCEAL4, GATD3, SYNCRIP, PRB2, G3BP1, TXNDC5, CBL, RAB7A, ALDH18A1, PEBP1, CSNK2B, HNRNPH2, ANP32A, HSPA4L, DCTN1, HDHD5, LDHA, CLPB, CNOT3, USP9X, PRMT1, FLAD1, RPL36, LIMA1, ATP5F1A, YBX3, RAB10, EIF3B, BAG6, INF2, COPG1, RBBP7, ACLY, UBAC1, SAE1, FBXO7, CAPZA2, OAT, PUM1, IRF2BP2, NUCB2, DLD, DDX17, TAOK1, LONP1, SPTBN1, SEC31A, EIF2S2, PSME3, OTUD6B, BTF3L4, SCRIB, CUTC, DDX1, ADAR, SETD3, BSG, ME1, GLO1, PSAP, UBAP2L, ARCN1, RBM17, RPS3A, TSLIG3B, MACROD1, GDI2, DCTPP1, HSPH1, COPS3, DBI, FERMT2, RTF2, GPI, THOP1, VAMP3, RUVBL1, MSH2, ME2, HADHA, VPS25, OTUD5, EIF3A, PSMB2, LETM1, YWHAQ, STK4, EIF5, CDC37, KPNA3, PYGL, RPL23, MTHFD2, RCC1, MAP2K1, DHX15, CAST, HARS1, SUMO4, NOSIP, ADK, PRRC2C, RPL21, RAD50, RPN2, ISYNA1, TRMT112, PPP2R1B, PPP1CC, PSMA1, STK26, DPYSL3, CCNK, PSMC5, EIF3C, MSH6, AUTS2, RAB1B, TRIM28, HINT1, CPSF2, HMCES, GEMIN5, SKIC2, EIF3D, LSM4, PDCD5, HSPA14, PDCD6, RBM3, PPIL1, FTO, CDKN2A, RNMT, PTGES3, ATP5PO, CTNND1, RNPEP, NAMPT, CCDC97, WASL, OCLN, PAIP2, ACAT2, UFD1, CBR1, PPP1R8, RPL27, PTBP1, GOT2, IARS1, TTC33, PRKDC, ATXN10, MRPL1, ATP6V1H, PIN1, DDX6, APP, DPY30, SULT1A1, ASNS, PARD3, CCDC6, CAPZB, PSMC3, UCHL1, NUFIP2, SRP54, RNF167, EIF1AX, SRRT, MAT2A, PCCB, EEF1B2, GDI1, DPP3, EIF3E, LCP1, PGLS, CPSF7, FARSA, RPL7A, MDH1, DPM1, NSUN2, SNX5, GTF2F1, MARCKS, DDB1, SLC1A5, CTTN, UBE2V1, BAG4, FDPS, RAB21, LMAN1, ECHS1, RPL15, CHERP, CSE1L, EIF3G, ETFA, CYB5R3, MDH2, CTPS1, PALLD, VCL, ENO2, PABPC1

Column: 13104_2018_3364_MOESM5_ESM.xlsx-perturbed_interacting_partners-Gene_ID
Genes (135): RFC5, SMC4, PARD3, GLS, MYL12B, KTN1, MAP1LC3B, BZW2, CNDP2, COPB2, GSE1, RPL8, PIN1, CORO1C, PSMD13, EIF3E, ACAT2, ATXN2L, HMGCS1, DPP3, USP5, CSNK2A1, SYNCRIP, RAD23B, SEC31A, PDHB, TCEAL4, DCTN1, ENO2, PPP1R12A, AIMP1, PLP2, NSFL1C, ELAC2, PPP1CC, EPPK1, CTIF, LMAN1, TMOD3, AIDA, HARS1, SERBP1, FAM107B, RAD50, TCERG1, FBXO7, RAVER1, COPS3, MALSU1, COPS9, CKAP5, ACTB, TNFAIP8, CTSD, PRCC, CSNK2B, PSMC6, EXOSC8, UBA2, PYGL, EIF4A2, HNRNPU, UBE2L3, SPART, COPG1, STK4, PPP1R8, RTF2, DPM1, BAG4, UBXN1, ARL6IP1, FLNB, DDB1, AKAP12, NDC80, PFDN4, APP, CNBP, MND1, CD81, ATP6V1H, TOLLIP, SNX5, VPS37B, EPS8, AUTS2, CKMT1A, MPZL1, FOXJ3, SMAD4, RRM2, EFTUD2, HACD3, GTF2F2, NABP2, GRSF1, RBM3, APPL1, RPLP1, CAPNS1, CAMSAP1, ATP6V1A, OCLN, DNAJC7, ATXN10, RFC2, TYMS, ESYT1, PIP4K2A, PCBD1, H2AC1, MRPL1, BTF3, NMD3, CUL2, GLRX3, LGMN, CLIC4, PPP6R3, TTC27, RBBP4, RPL22L1, GOT1, VAMP3, CCDC30, CSRP2, PRB2, KTI12, PAIP2, ACTC1, ANLN, NLN, OTUD5, CAPZA1

Column: 13104_2018_3364_MOESM4_ESM.xlsx-eGFP_interactome-Gene_ID
Caption: 3: Table S1. Of these, 139 proteins overlapped with AKT1 interactome list (Additional file **4**)  Additional file 4: Table S2. Sheet1: Consolidated union file generated by integrating replicate data sets from the eGFPpull-down samples after LC–MS/MS analysis. Sheet2: Represent the common interacting partners between AKT1 and eGFP
Genes (202): ZNF207, RPL10, DENR, CSTF2T, YWHAE, MAGOHB, CMC1, H1-4, HSP90AB1, RPA3, RPS6, RAN, KRT14, DDX17, PRPF40A, KRT5, XRCC6, DBT, H2AC7, PDIA3, SPAG7, CALD1, HNRNPA1, HSPD1, PCNP, SSBP1, LMNA, CHMP2B, TOMM34, LDHB, SUPT16H, SNRPD3, CNN3, ERP29, SNRPB2, DNAJC8, SUMO2, CAPRIN1, HSPA5, FKBP4, CALR, EIF4B, HNRNPL, MYH10, RTRAF, H1-10, CTTN, SF3A2, API5, PC, RPL11, RBM14, XRCC5, SRI, H3C15, EIF4G1, RPLP2, SF1, SF3A3, MGA, SUB1, HNRNPH1, FEN1, FKBP3, SNRPB, SSRP1, GAPDH, SRA1, PA2G4, TXN, TCEA1, MAP4, HNRNPM, SF3B5, SARNP, RANBP1, TOP1, RASEF, DNAJC9, MAPRE1, HMGB2, MACROH2A1, PIN4, EIF5A, TPI1, TMPO, HMGA1, RPL24, SF3B2, FAM50A, RPS8, CNPY3, SNRPD1, HNRNPA2B1, RPA1, KRT9, H2BC3, DAZAP1, FUBP1, ZYX, RPS4X, MYH9, NONO, S100A13, PRSS1, S100A11, APEX1, RPL18, YTHDF2, LSM7, MANF, MRRF, YTHDF3, U2AF2, CFL1, ARPP19, UBA52, SNRPA1, MYL6, AHSG, HSPA9, SFPQ, PHF5A, TMSB10, PSPC1, ATP5IF1, PLPBP, FHL3, ACTA1, CHMP4B, DNAJB1, TRIM21, CMSS1, HDGF, PARP1, CDK1, HSPA8, RECQL, KRT2, KRT6A, CDV3, SF3B1, KLRK1, PABPC3, H2AZ2, HMGB1, ACACA, SBDS, NUDT21, EZR, CHMP1A, KHSRP, SNRNP70, STMN1, H3C1, ACTG1, HTATSF1, SNRPE, HNRNPK, SND1, ENO1, SF3B6, ALKBH3, H2BC15, EIF1, ANXA2, SNRPD2, SET, BANF1, PRDX1, YTHDF1, EEF2, H2BC12L, ATXN2L, CHMP3, SLC25A5, HNRNPDL, HNRNPD, HSPA1A, CCDC43, SF3B4, KRT10, PCMT1, TUBB4B, ENSA, TUBB, H2AC18, PPIB, EIF4H, SF3A1, HMGB3, LRPAP1, SF3B3, H4C1, DCD, TUBA1C, CPSF6, H3-3A, STON2, KRT1, TFAM, ALB

Column: 13104_2018_3364_MOESM4_ESM.xlsx-common_between_AKT1_and_eGFP-Gene_ID
Genes (71): ENSA, ACACA, XRCC5, KHSRP, ACAA1, SET, MAP4, HDGF, SF3A2, SARNP, BANF1, SF3B5, HMGB2, FEN1, HSPA8, SF3A1, HNRNPL, DENR, RBM14, SF3A3, RAN, SUMO2, EIF1, HNRNPK, PDIA3, HSPA5, HMGB1, ACTG1, HSPA9, LDHB, AHSG, SNRPD3, CDK1, HNRNPD, SFPQ, XRCC6, EEF2, CALR, MANF, FKBP3, APEX1, TOMM34, SF3B2, SF3B3, MYL6, SND1, TCEA1, PARP1, FUBP1, HMGB3, SF3B4, PA2G4, SNRPD1, NONO, PPIB, CDV3, PLPBP, PRDX1, CALD1, ZYX, FKBP4, MYH9, PSPC1, SPAG1, LSM7, SBDS, CPSF6, SF3B1, SNRPD2, STMN1, ERP29
